Gene lists read by software from the paper's tables and supplementary files (Rummagene). Names were converted to human gene symbols, whatever the organism studied; row order is not kept.

Genes (8): ACY3 ADRB1 CAMK1D CSMD1 NEDD4L ROCK1 TET2 YEATS4
Column: v1.xml-Table_2-Closest_Gene

Paper: PMC4730880
